Paper: PMC11941068
Gene lists read by software from the paper's tables and supplementary files (Rummagene). Names were converted to human gene symbols, whatever the organism studied; row order is not kept.

Column: curroncol-32-00146.nxml-Table_1-Gene
Genes (5): ALK, EGFR, MET, RET, ROS1
